Paper: PMC3528656
Gene lists read by software from the paper's tables and supplementary files (Rummagene). Names were converted to human gene symbols, whatever the organism studied; row order is not kept.

Column: pone.0052426.s006.docx-0--ACTIN
Caption: RT-PCR were then carried out with specific primers (Invitrogen, primer sequences as listed in **Table S1**)  Table listing the qPCR primer sequences used in this study. (DOCX)  Click here for additional data file
Genes (17): CYP2C8, KLF5, SOX2, ABCC1, KLF4, SELE, ABCC11, FOXN4, PDLIM7, CD44, NANOG, ALDH1A1, GLI1, ABCC3, BMI1, ABCB1, PROM1

Column: pone.0052426.s007.docx-0-Gene_Symbol
Caption: apoptosis, cell adhesion, and transmembrane transport, each with significant P values (Table 2 and **Table S2**)  Gene ontology analysis of microarray data. (DOCX)  Click here for additional data file
Genes (272): TGFBI, FHL2, PAX6, NECTIN1, ZNF500, SCN5A, CD55, RYR2, TBX4, ZNF780A, RAG1, ZNF214, HDAC4, HHEX, MDM4, CNOT2, PCDHA11, SLC25A18, PRDM7, ZNF229, AFDN, SLC16A6, HOMEZ, ECM2, CX3CL1, ADRB2, CREBBP, GTPBP1, HDX, PRUNE2, TPCN2, CXCL8, ZNF367, ZNF382, FCGBP, TSHZ2, AHRR, NEGR1, IL6, TIA1, ZNF514, IL20RB, MAP2K6, TNFSF13B, FERMT3, PLG, LCP2, HLA-G, NOD2, TNFRSF10B, C8G, ZNF75D, SLC24A3, KCNIP3, DNAJB6, HSF2, VCAN, ZNF232, CASP1, SARM1, TXNIP, IGF1R, TRPM6, CASP8, RXRA, ZNF302, TRIM22, PCDHB16, PER1, CARF, KCNH4, MICA, ZFHX2, VAV1, ZNF490, ADGRV1, IRX4, RHOB, FOXD4, TFAP2B, AMBP, GLIS3, DST, CUZD1, ZNF268, ZNF175, ZNF549, ATP6V0D2, ZNF485, PRKCA, CCL3L3, ZNF563, HNF1A, ZNF396, CCL25, TLE3, MYCL, CATSPER3, FLRT2, ZNF429, ITPR1, ZNF224, ZNF761, ZNF347, NCOR1, IP6K2, ABL2, CD86, ST6GAL1, RUNX1, DCBLD2, SLC24A1, ZNF286A, CD8A, CDH26, FLRT3, HOXA7, PSRC1, MED9, MBD2, EGR1, ZNF174, DENND4A, APC, SLC22A15, ZNF425, KLF11, ABCC3, MAF, ARID5B, SCN11A, POU2AF1, ZNF510, SP100, HOXB8, CX3CR1, ENPP3, ZNF251, MYBL1, ZFP90, STAT3, ZBTB32, FAT2, IL1B, CNGA1, SCN8A, ZNF23, TNC, ZNF556, ZNF311, ZNF19, ZNF547, SERTAD2, ADAM12, ZNF70, IL7R, LILRB5, CCL17, CCR7, CCL4, TCF25, ZNF596, INHBA, SLAMF7, UCP3, SLC9A9, BATF, NFATC1, GBP7, ABCC11, DMBT1, BCL2L11, CARD9, AQP7, SLC22A4, MYBPH, ZNF160, SWAP70, CLDN19, KLF15, ZNF658, TLR7, BCL11B, KALRN, ZNF37A, STAT4, HEYL, ZNF416, CYFIP2, NRXN1, PER3, SCN4A, TRAK2, TNFRSF17, ZSCAN5A, SLC39A8, ZNF616, AQP9, CUL3, IGFBP3, CNTNAP3, MR1, TREM2, ZNF180, PREX1, APOA4, BRF1, MAL, NF1, CCL13, EGR2, CDH11, SLC23A3, PCBD2, NRCAM, NOS2, SELE, SCARF1, KRT1, SLC13A3, ZNF461, NQO1, OCA2, MX1, FOXN4, GLI1, CNTN2, BCAN, NR1D1, ZNF75A, JMY, ZNF189, ZNF41, HDAC6, AFAP1L2, ZNF181, SCAND3, KLF7, SLC8A1, SLC16A13, CREB3L2, KYNU, SFXN2, SIGLEC1, SOD2, SVOP, HCLS1, CCL2, BATF2, ZNF45, FYB1, ZNF718, CHD2, SIX4, SLC46A1, ICAM5, DLX1, LAMC3, SLC30A6, CCL3, GATAD2A, ABL1, ZSCAN4, ZNF440, HIPK1, DBP, TREML1, RASD1, SFXN5, PRG3, PDPN, LAMA1
